Gene lists read by software from the paper's tables and supplementary files (Rummagene). Names were converted to human gene symbols, whatever the organism studied; row order is not kept.

Genes (23): ASXL1, BCOR, BRAF, CREBBP, CUX1, ETNK1, EZH2, FLT3, IDH2, JAK2, KIT, KRAS, MPL, NF1, NRAS, PHF6, PTPN11, RUNX1, SETBP1, SF3B1, SMC1A, SRSF2, STAG2
Column: BLOODA_ADV-2025-016529-mmc1.pdf-1-Unnamed_0

Genes (21): ASXL1, BCOR, BRAF, CALR, CBL, CEBPA, CUX1, DNMT3A, ETNK1, ETV6, IDH1, IDH2, KRAS, NF1, NRAS, PTPN11, RUNX1, SETBP1, SRSF2, TET2, TP53
Column: BLOODA_ADV-2025-016529-mmc1.pdf-4-Unnamed_0

Genes (12): CSF3R, KMT2A, MPL, NOTCH1, PHF6, SF3B1, SH2B3, SMC3, STAG2, STAT5B, U2AF1, ZRSR2
Column: BLOODA_ADV-2025-016529-mmc1.pdf-5-JAK2

Genes (17): ASXL1, BCOR, BRAF, CALR, CBL, CEBPA, DNMT3A, IDH1, IDH2, KRAS, NF1, NRAS, PTPN11, RUNX1, SRSF2, TET2, TP53
Column: BLOODA_ADV-2025-016529-mmc1.pdf-6-Unnamed_0

Genes (16): CSF3R, ETNK1, ETV6, GATA2, JAK2, KMT2A, MPL, NOTCH1, PHF6, SF3B1, SH2B3, SMC3, STAG2, STAT5B, U2AF1, ZRSR2
Column: BLOODA_ADV-2025-016529-mmc1.pdf-7-SETBP1

Paper: PMC12848361
